Paper: PMC9239780
Source: Rummagene, which extracts columns of genes from supplementary tables. Genes are given as human symbols even where the study used another organism, and not in the table's order.

Column: ECAM2022-9122315.nxml--name
Caption: of 0.012281205, local average connectivity (LAC) of 16.46029412, and closeness centrality (CC) of 0.50529101 (**Table 2**)  Topological parameters of target nodes for KJK treatment of UCSTAT3TP53AKT1TNFIL6MAPK3JUNEGFRHSP90AA1VEGFAIL1BMAPK1CASP3MYCESR1
Genes (15): JUN CASP3 ESR1 STAT3 MYC TP53 TNF HSP90AA1 IL1B VEGFA AKT1 MAPK3 IL6 MAPK1 EGFR
